Paper: PMC7840597
Gene lists read by software from the paper's tables and supplementary files (Rummagene). Names were converted to human gene symbols, whatever the organism studied; row order is not kept.

Column: fimmu-11-619253.nxml--Effectors
Caption: (23–26), C/EBPß (27, 28), S100A8/9 (29), TIPE2 (30, 31), GCN2 (32), among others ( **Table 1**)  Known effectors or regulators of MDSC biologySTAT3STAT5C/EBPßIRF8S100A8/9RBTIPE2GCN2
Genes (5): EIF2AK4 IRF8 RB1 STAT3 TIPE2
